Gene lists read by software from the paper's tables and supplementary files (Rummagene). Names were converted to human gene symbols, whatever the organism studied; row order is not kept.

Genes (16): TGFBR2, GNG11, JAG2, PGF, MDM2, CDK4, BIRC2, MGST2, GLI1, CCNE2, EGLN1, IFNAR2, HES1, PRKACB, GNG10, EPAS1
Column: Table_3.DOCX-0-Gene
Caption: were co-downregulated in the two cell lines (Figure 3D). The details are displayed in **Supplementary Table 3**  Click here for additional data file

Genes (20): CCNE2, MDM2, FANCE, JAG2, GNG10, GNB3, CCNA2, BIRC2, CDK2, RB1, GLI1, CCND2, GNG11, EGLN1, HES1, CDK4, GNB4, CCND1, CCNE1, TGFBR2
Column: Table_4.DOCX-0-Node1
Caption: DEGs and their relational genes (Figure 3F); the details of PPIs are shown in **Supplementary Table 4**  Click here for additional data file

Genes (18): TP53, CCND1, RB1, MDM2, GNG10, CDK2, CCND2, TGFBR2, CDK4, GNG11, EPAS1, GLI1, JAG2, GNB4, HES1, PRKACB, CCNE2, CCNE1
Column: Table_4.DOCX-0-Node2
Caption: DEGs and their relational genes (Figure 3F); the details of PPIs are shown in **Supplementary Table 4**  Click here for additional data file

Paper: PMC8459753
